Paper: PMC13774402
Source: Rummagene, which extracts columns of genes from supplementary tables. Genes are given as human symbols even where the study used another organism, and not in the table's order.

Column: 41467_2026_78834_MOESM1_ESM.pdf-9-Atom_1
Genes (12): C2 SUPT20H MIEN1 C6 BBS9 PLAC8 POLR3F NUCLEOLIN C7 TBL1XR1 C4A POLR3H

Column: 41467_2026_78834_MOESM1_ESM.pdf-12-Atom_1
Genes (5): CD82 C3 C4A POLR3H C12orf57

Column: 41467_2026_78834_MOESM1_ESM.pdf-12-Atom_2
Genes (7): C7 C4A CD82 POLR3F SUPT20H C5 C9
